Paper: PMC5517339
Gene lists read by software from the paper's tables and supplementary files (Rummagene). Names were converted to human gene symbols, whatever the organism studied; row order is not kept.

Column: v1.xml-Table_4-Covariate
Genes (7): HBEGF CXCL8 NRG1 AREG VEGFA HGF IL6
